Paper: PMC11978869
Gene lists read by software from the paper's tables and supplementary files (Rummagene). Names were converted to human gene symbols, whatever the organism studied; row order is not kept.

Column: 41597_2025_Article_4861.nxml-Table_1-Subjects; 41597_2025_Article_4861.nxml-Table_3-Subject; 41597_2025_Article_4861.nxml-Table_4-Subject
Genes (17): FAU, HTR1E, RPS13, RPS15, RPS16, RPS17, RPS18, RPS19, RPS20, RPS21, RPS23, RPS24, RPS25, RPS26, RPS27, RPS28, RPS29
